Gene lists read by software from the paper's tables and supplementary files (Rummagene). Names were converted to human gene symbols, whatever the organism studied; row order is not kept.

Genes (22): CACNA1C, TRPA1, TRPC1, TRPC3, TRPC4, TRPC5, TRPC6, TRPC7, TRPM1, TRPM2, TRPM3, TRPM4, TRPM5, TRPM6, TRPM7, TRPM8, TRPV1, TRPV2, TRPV3, TRPV4, TRPV5, TRPV6
Column: pone.0000802.s001.doc-0-Gene
Caption: A list of the NCBI accession numbers of the targeted genes is listed in **Table S1**  PCR primers used for the production of the d-siRNA library.(0.08 MB DOC)  Click here for additional data file

Paper: PMC1950081
